Paper: PMC13528684
Gene lists read by software from the paper's tables and supplementary files (Rummagene). Names were converted to human gene symbols, whatever the organism studied; row order is not kept.

Column: ADVS-9999-e77453-s002.xlsx-S13-Microglia_subcluster_marker-gene
Genes (1558): FTL PCBP1 JUNB UBA2 NUCKS1 OSTF1 SMCHD1 RPL6 MRC2 OSBPL6 LILRB3 CEBPZ UBXN2B BST2 SYNJ1 DIP2B ERGIC1 KIAA0586 SLC49A4 HSDL2 C5AR1 ATG7 IQSEC1 CTNNB1 MCUB SUPT16H CNOT10 ZNF718 NOL8 DHTKD1 PRKDC MCM10 CENPI PKP4 TBXAS1 RUNX2 SFMBT2 NAMPT BCOR TRIM24 GPBP1 FCER1G HS2ST1 LPAR6 HEG1 NFKB1 GDAP1 KIF22 CRYL1 DSN1 ZFP36L1 HSP90AB1 TSC22D1 JAK2 VSIG4 SSBP3 NASP AOAH TTC3 ATP2A2 DAZAP1 NEMP1 CPNE8 SUCLA2 SLC36A1 MYL6 DPY19L1 TMEM156 DAB2 SLC16A3 P4HA1 COG4 RPL13A TMSB4X MRC1 USP36 GPNMB CACNA1A CD163L1 MOB3B MKI67 TBC1D5 PAM SRGAP3 UBE2N SLC18B1 SETBP1 RFC1 NOD1 RNF13 PARVG EDA NUP88 FGGY UGGT1 GEN1 RPL10A TRMT11 STAMBPL1 LRP1 FCGRT ASB3 CD74 LIMK2 POLE2 CD63 REV3L TBC1D8 CLOCK C3orf70 GPR137C EIF5B UBA52 WNT2B CERS6 ARHGAP18 SERBP1 NDUFAF2 EAF2 ITPR2 SNX24 CD81 CALM2 CCDC15 ZHX3 DDX5 THRB ATL3 ZNF519 ALPK1 ST6GAL1 WDFY3 MCM3 ARHGAP26 XRCC5 FTH1 HSPD1 GRN LNPK NUP42 KCNIP1 HSPA1B SHQ1 EPB41L3 SUCO RPL23 CSGALNACT2 RPL13 ALCAM SAP130 SPATA6 BUB1B ARHGDIB RBBP7 NCAPH HS3ST4 HSP90AA1 B3GNT5 ATM SUZ12 FANCM S100Z NUP107 CENPE PHLPP1 ATR MSH2 NCOA7 KPNA3 FAF1 NACA PLSCR1 SMS SLC9A9 TBC1D32 CPEB3 TSLIG1 IPO5 SH3KBP1 ITGB2 ENTPD1 CPED1 TMSB10 ARL6IP1 WSB1 PDSS1 NR3C2 CSF1R GPHN NOTCH2 LARGE1 TIMELESS RTN1 FOCAD PID1 FRMD4A ERC2 TPST1 CEP44 ARAP2 MS4A7 ZCCHC2 TPP1 DOCK7 SLA CHSY1 SRGAP2B TSHZ3 RDX CLEC5A RPS12 MCM5 ACER3 RPLP2 RPL9 UBAP2 TDRD10 HTT PADI2 COTL1 VPS45 AKR1B1 NFATC2IP TEC PRPF38B PPP1R15A EXOC4 PCGF5 ACSL1 PDGFC EYA2 CCNL1 SMC5 TERF2IP DIP2C HACD3 SMAD6 G2E3 SHTN1 PCNX2 HK2 CTCF TLK1 PTPN1 PLA2G7 DNAJB11 RIMKLB CACNA1D ALOX5AP ADNP TIAM1 RTTN FADS1 MCL1 MAST2 PTBP1 ZGRF1 FBXO34 NCEH1 RPL18A RPL29 TOPBP1 FIRRM PARP1 RPS19 WLS HP1BP3 ATP6V0A1 RPS6KA2 ZHX2 RPL38 NSMCE2 KPNB1 OXCT1 RPS28 CEP57 UBXN2A SGMS1 SMYD3 TOMM7 RPS14 ILF3 FAM110B SYCP2 PSAP PTPRG NDC1 NUMB HLA-DPB1 KLF12 CDK5RAP2 MERTK GTF3A RPL3 TBC1D22A MRTFB PRDM1 WWOX GAK ANKRD11 IQGAP1 C21orf58 TENM4 RBPJ KSR1 ZBTB25 APPL2 LIN52 ANKRD12 SENP5 CYTH1 PBRM1 APOE BUB1 ODF2L DOCK3 NEDD4L PDE8A STAG1 ST6GALNAC3 CFDP1 PARVB KDM3A RANBP9 NAA16 MSANTD2 TNFAIP8 TOP2A MED12L PDK1 STIL TMPO YEATS2 IFI44L PPIA ENOX2 DCUN1D4 SRSF7 RAPGEF1 TXNIP DIAPH1 MYO1F ANKRD36 PRAM1 CBX5 ZNF367 AFF4 EPS8 PXK VWA8 CREG1 EIF2AK3 ARHGEF12 EIF4EBP2 USP12 SIMC1 WRN IL10RA PILRA RPS20 ALMS1 RPTOR TNFRSF1B DOCK10 NAV2 EIF1 PPM1L ARPC1B CDC27 MPHOSPH9 PRKCE FAM76B DHFR RHEB SBF2 JADE1 RHOBTB1 APMAP MAT2A ANKH BPTF HAMP ABCD3 USP37 WDFY4 NCAPG2 SFXN5 FANCD2 TPP2 GMNN PTBP2 PLD3 PSMD14 ATP13A3 DRC8 MEF2C PLEKHA5 SIPA1L1 LIPA CBLB LRRK2 PPP1R12A DDX11 DUSP1 PDZD8 SLC2A13 CABLES1 SPECC1 AFG2A TET3 RANBP10 NRROS KLHL24 IPO8 HADH SGK1 ANLN RHBDF2 TMA7 FAM177B CAMTA1 RNF169 UBC DERA PALD1 FCHSD2 RRM1 SPINDOC ENSA TBCD SND1 PPM1D TYROBP SMAP2 NCK2 ACTB DLEU7 HLA-DPA1 ALG8 CLASP2 DDIT4 CPQ ZNF611 DMXL2 ZNF90 CEP78 KNL1 ABCC4 SERPINB9 CCP110 RASGEF1B MAP3K8 SSR1 CKAP5 IPO7 PRKCB CR1 CADM1 FOS SAE1 RESF1 CCDC171 WIPF3 GRID2 DUSP10 DIAPH3 SCN9A FCGR3A CHST15 HLA-B SEPTIN7 PPARD MS4A14 LYVE1 RPN1 CEP152 RAB31 CEP120 USP53 LRRFIP1 RASA2 C5 B2M PLEKHA1 AFDN ATRN ANKRD26 TRAK2 TTI1 CREM FUS MCM6 PIM1 CENPC TNFAIP2 RPL35A PHACTR4 LARP1 PHTF1 RUNX1 MAP3K4 STXBP5 E2F3 NAP1L1 ANO6 IGF1R ZNF292 SLCO2B1 BRCA2 RAD21 SLBP SFXN1 SPP1 CPAP REL MARCKS RPS5 PTPRM GYPC RPS24 FNDC3B TMEM161B ATP6V1A CCND3 TRIM37 NPL SMC2 NUDC ETV6 PRIM1 FNIP2 CISD2 RPL17 LIN54 HMGB1 TPR GALM PIK3R5 PHIP FCHO2 RPS3 IL7 RPL10 SNX10 PRKCA ENO1 TMIGD3 DHRS3 SEPTIN9 RASSF5 FANCI WWP1 KMT5A KCNMA1 YBX1 SLC25A40 GNG2 DNAJB1 NFAT5 ZFP36 ZNF532 HNRNPLL AK3 TGFBI CENPU CEBPB STAB1 OPHN1 PAK1 RNF150 PIK3R4 RPS27A CASP8AP2 AP1S2 SLF2 LIN9 UACA FYB1 BIN1 FOXO3 UQCRB HLA-DRA SESN1 MAP3K20 RNF130 EEF1A1 UGGT2 SLC1A4 PHACTR2 AKAP10 STK17B DOCK8 RAB20 ASAP1 NPC2 HELLS HSPA9 HEATR5B NOP56 ARHGEF10L PDGFB RNF168 HAUS6 ST3GAL1 RCOR1 CYP27A1 EML4 C1QC R3HDM1 TANC2 AIF1 SETX TUBGCP3 RHOQ DCK SORL1 KANSL3 POLD1 KIF5B NLN SREBF2 CCDC91 RPL5 BIN2 FAM111B HAT1 TFEC SFI1 ESYT2 RAB8B SPART USP14 BTG2 PELI1 NFE2L2 SPIRE1 SUMF1 TTYH3 DRAM1 PPP1CB WDR76 RAB21 B4GALT1 TFDP2 FANCA FBXO7 JDP2 MAPK8 ZNF107 KLF6 LIG1 RPLP0 AGFG1 PRR14L P4HB ECT2 OLR1 RAPH1 FARP1 AMOTL1 NCAPG SESTD1 APOC1 RPL12 ARL6IP6 MSI2 WDR45B GNA13 CHPT1 ZBTB20 GSTCD NRP1 TYMP SMG1 HRH1 DCUN1D2 ATP2B4 RPS21 GNAS TNPO1 RAB28 ARL15 RALY NAV3 TDP1 CHN2 C12orf75 VPS8 FKTN DNMT1 ZNF83 LY86 TRPM7 SLC2A3 ATAD5 OLA1 TLN2 MFSD1 TMBIM6 PTK2B CPSF3 RPS9 CST3 CDH23 NEDD1 ADGRG6 RPS15 PPP1R12B GAS2L3 RPL41 PDS5B IL4R IKBKB CD163 AFF1 RACGAP1 BCAT1 ITGA9 CLIP2 FANCC ABL1 RSRC1 TFRC SH2B3 PCBD2 AP2A2 RAD51B POLD3 PARP14 RPL36A RALGAPA2 ANKRD36B ELOVL6 AHDC1 CLCC1 PDE7A TPM4 PAXIP1 RPS16 BABAM2 RPL34 RPL7A KLHL22 RAD51AP1 HNRNPA2B1 TNRC18 RIC8B PLAC8 SCMH1 SRSF10 EED RNF144B RNASEK RPL7 TBC1D14 RBL1 ARL8B B4GALT5 CPVL POU2F2 NNT SCAPER TMEM135 RNPS1 HACE1 HLCS SRSF4 PEAK1 ANKRD36C ZC3H13 OSBPL8 SREK1 ABCA1 UBE2D2 NUP43 RPL24 USP22 RNASET2 UBAC1 NETO2 ASAH1 IQGAP2 MYO1E PPARG PRIM2 GPR183 ACADVL PRKACB STK32B USP31 HMGN2 MAP3K2 HSPA1A CHTF18 SUGP2 CPM SLFN11 MSH6 SUSD1 MRE11 LMNB1 IL15 EZR FAM149A ATP5ME RABGAP1 GALNTL6 HELZ ZMIZ1 AP1M1 ICA1 ASPM SEC61A1 MEGF9 OAZ1 ZFYVE16 INVS CLTC SNX8 BICD1 HSD17B4 SPNS2 NCAPD3 TSPAN5 HIP1 IMMT MICU1 EPB41L2 CHCHD3 EXOC6 RNF149 RGS1 CNTLN SGO2 WDHD1 COX20 CCDC88A MCF2L2 ZRANB3 SMC4 LRRK1 HNRNPU XPO1 UNC13B PIP5K1B CD37 COX7C ABI1 DTNA CEP192 RREB1 SAT1 DNAJB6 ZNF438 MKNK1 TTC39C MAFB RPL37A SIGLEC1 RBBP4 PNISR PABPC1 ROCK2 C5orf24 BAZ1B RPL19 DENND1A POLQ DNAJC1 RPS2 SNX9 PDE3B HMOX1 JARID2 PKN2 RPS3A WBP1L LETMD1 PFN1 KDM4B SDCBP METTL17 TSPAN14 PDLIM5 MAP3K13 SRSF2 GSAP TBC1D4 RFX2 CDC45 S100PBP ADAM28 BLNK TOP6BL ZMYND8 HLA-A MYO9A SCLT1 FAM111A ANP32B GLUL LHFPL2 NUP155 ULK4 DDX3X CENPQ SLC2A9 QKI CCDC14 FOXP2 SLC25A37 NSD2 IMMP1L RNASE1 FUT8 DENND4C CMPK1 RBMS1 DICER1 CALM1 CUEDC1 ZNF652 CALR RBM47 GBE1 RPS25 RPS23 RAB1A FAM13A HNMT RACK1 SENP1 XYLB HPRT1 NLRP1 DAAM1 NUP85 PARPBP LAPTM5 VPS26A CCDC138 ATP8B4 TACC3 OXSR1 TAF1B MAGI1 RIF1 CENPP FAU SLC5A3 ELOVL5 RPL36 VMP1 MAN1A1 SLC7A1 RTN3 KCTD12 CENPF VKORC1L1 ABHD2 HIF1A GPD2 TANC1 AHCYL2 THEMIS2 HNRNPH1 RAB27A GNG7 BCL6 RPS6KC1 RPS6KA3 DHX15 ST3GAL5 ITGB3BP NLK ANKRD10 HNRNPF CLK1 SON PKM RNMT CSNK1D HERC4 SCARB2 RPL39 IFI16 APOLD1 TRA2B SLC11A1 CEMIP2 ACSL3 TBL1X IL6ST CD83 CERT1 ABL2 TTF2 CEP128 IDH2 MS4A4E CFL1 DPY19L3 RASGEF1C CCNY MAZ RPS6 CD200R1 MGAT1 KLF7 LPCAT3 NUP58 KBTBD12 QTMAN PHF21A SIK2 MACF1 GRB2 DMXL1 FTO ZNF800 PRKAG2 F13A1 MS4A6A SKA2 RPL21 ZNF117 RPS15A COLEC12 CCDC18 VPS13A UPF3A EXOC6B EEF1B2 P3H2 PTPN2 ZNF714 MSR1 AUTS2 SLC71A2 DIAPH2 DTL LPCAT2 BTG1 CELF1 RPL37 ZNF217 CAMK2D PGK1 ZEB2 GCLC GART TBL1XR1 ATP1B3 CYB5B AHNAK RPS27 CDYL PLAA LCORL MAP4K3 WAC FMN1 HMGB2 TPGS2 MROH1 ASPH ATG16L2 C2CD3 CIT SDK1 PLXND1 RPS13 FNBP1 COA1 KHDRBS2 RPL14 CTPS1 RPS29 NDC80 LCLAT1 RNF24 SPATS2L SERP1 TFDP1 CENPK MYO5A XPO7 FDPS NCOA1 SASS6 UGCG DENND1B TTN ZFAND3 RFC4 KIF1B PCNT CHEK1 BLM SLC20A1 HNRNPA1 NT5DC1 TCERG1 TTLL5 TMEM144 LRBA SPATS2 DGKH ESR1 ZNF618 DDB2 IKZF1 PHTF2 TASP1 APP EIF2AK1 CTDSPL STIM2 DENND5A DOCK1 PSIP1 NUP54 RANBP2 RPL28 PTMA CPLANE1 STARD13 MAN2A1 MAF PTGES3 SH3BP5 SRPK1 SEPTIN11 RPL27A RPL18 PLTP SLC7A5 MLH1 RPL15 RPA1 SRSF3 INTS7 SEC14L1 SLFN13 BARD1 BAZ1A ARHGAP5 STIM1 CEP83 KHDRBS1 ABHD3 HIVEP3 TTK RAD54B PDK3 CCDC66 SLX4IP RMI1 KCNQ3 KIAA1328 ZC3H12C RELL1 ARPP19 HSPB1 SELENOP PRP4K BRIP1 C3 RPL22 CNTRL ABCB10 HSPH1 RPS4X SH3PXD2A XRCC2 ATXN1 MCU ARHGEF7 RFC3 PPP5C PFKFB3 PDE4B ARHGAP12 RPLP1 SLC4A7 LDAH PDCD4 EPSTI1 RPL35 FANCB C1QA CIP2A SUDS3 EIF2S3 PIGK PITPNC1 IGSF21 BNIP3L PSD3 PAPSS2 ACYP1 MBNL2 ITSN1 PYGL STMN1 AAK1 SRPK2 ACTG1 RPS8 NOP58 GXYLT1 RYR1 SLC45A4 FMNL2 VRK1 PGCKA1 RBM3 RB1 EMB ZNF43 SNX6 CD14 IER3 SYNDIG1 INTS8 SARAF LILRB5 ATP1B1 LY96 ELL LMBR1 LARP4B CHD1 LITAF ANK2 RPS11 INSIG2 TEX2 FAM20A SETDB2 ANKRD44 TMCC1 LRP8 IGF2R ARID5B ARFGAP3 LAMP1 NSA2 SPIDR SF3B3 IPO9 NRP2 OXR1 AGAP1 RPSA STRN3 C1QB IL12RB2 CEP57L1 NAB1 PDK4 KYNU TENT2 SH3BGRL3 LGMN ZNF680 SHLD2 CTDSPL2 ARHGAP25 DEK TOP1 RPL32 ELAVL1 ZBTB16 DUT UTRN TPT1 DCAF1 ARHGAP20 KCNAB2 RLF GSPT1 ZBTB1 EEF1D AGTPBP1 ELL2 SOS2 CHD7 EFR3A PIK3IP1 EPS15 HNRNPAB SIK3 TECR POT1 PTPRC MB21D2 MCTP1 CDKN1A TAF2 ABI2 REV1 CX3CR1 SET ACAP2 IFI44 CEBPD MICOS10 MGAT5 DOCK5 DGCR8 TMEM41B BNC2 YWHAZ ELP4 POLE RPS18 ERO1A RAD18 KNTC1 GPR155 ASXL1 APLP2 ARPC3 ATRX DNA2 FCGBP CLSPN SERINC5 IDH1 SLC38A6 MITF FANCL PCSK7 CGAS FAM222B OXNAD1 IRS2 SMC6 RPL8 PICALM CTSB ZNF736 RPL31 BOD1L1 RBM17 LTA4H IL1RAP KCNK13 RNF34 PDIA3 SH3RF3 NPM1 HERPUD1 ZNF66 TPCN1 AKAP13 KIF4A ATP6V1C1 RGL1 VPS35 RGS16 BIRC6 UST XRCC4 SLC16A10 ABCC5 PPP6R2 BUB3 ZNF331 GOLIM4 ADAM9 NUP210 CTSD MCF2L CANX SCFD2 TRIM14 RPL26 RBBP8 RNGTT TENT4B RFWD3 LIMD1 PGP KIF11 SPN CCDC149 PLXNC1 CHSY3 ORC6 DSE DLG1 NCOA3 STAT3 DSCAM ARHGAP10 ZNRF1 LPP DENND3 SORT1 RPL23A TENT4A MCMBP TPM3 PARP12 MELK HLTF NHSL1 ELF2 ANTXR2 EEA1 WDR36 TRPS1 LBR NEXMIF ARHGAP22 KIF20B MVB12B KHSRP ATAD2 HIVEP2 PPP1CC UHRF1 WDPCP FGF13 SYTL3 RABEP1 CARD11 TPST2 PCSK5 APBB1IP SHCBP1 FPR3 NUP205 MYO1D DAPK1 HNRNPUL1 MS4A4A SEC62 LRPPRC SH3RF1 PNN HMGN1 EIF2AK2 TREM2 PMP22 RPL30 CTSZ PABPN1 FNDC3A GK ETS2 MIS18BP1 RASSF1 RASSF8 TPRG1 RNLS HERC1 SLC2A5 CMSS1 RPL27 CDC7 CHST11 SAMD4A EEF2 ZNF804A KLHL6 MORF4L2 B3GLCT ITGB1 SMC3 MMS22L RPL11 PIEZO1 NUFIP2 LINC02798 JAK1 DBF4 NCAPD2 SLF1 VAV3 HSP90B1 MRPS27 SH3PXD2B SMC1A CD47 P2RY12 GOLGA4 CEP295 RPS7 SIPA1L2 GMPS POLA1 SRGAP2 SOD2 MGME1 BRI3BP DEPTOR YWHAQ GAPDH AFG3L2 PAPOLG KHDRBS3 IVNS1ABP GALNT11 EZH2 PPP3CA TBC1D31 NDUFAF6 CMTM7 SERF2 KIF13A TMEM163 TUBB GINS1 FRMD4B FCGR2A SRRM2 FMNL3 SLC1A5 PARD3B MDN1 TUBA1B FBXL5 ATP2B1 PIK3CD ZNF710 MAGI3 DPYD BASP1 SRGN GAS7 MAPK14 SPCS3 S100A11 FAM133B NSD3 CHAF1A PBX3 MALT1 NFIA RALGPS2 YBX3 ATP5F1E COPB1 BRCA1 ZDHHC13 JAZF1 TLR2 ATP5MC2 AHI1 FKBP5 USP9X RPL4 ADAP2 RASGRP3 PRIMPOL

Column: ADVS-13-e77453-s002.xlsx-S13-Microglia_subcluster_marker-gene
Genes (1557): CD47 MSH6 TLK1 RPS5 PTPN1 APLP2 CX3CR1 SLC38A6 ABL1 BUB1 NAB1 NUFIP2 PRPF38B ABCC4 ARL6IP1 SMC4 LIMK2 ALOX5AP NSD2 TNRC18 USP36 STIM2 ENTPD1 SCMH1 TYMP POLD3 PCGF5 MAN1A1 FMNL2 SPECC1 SYNJ1 SEPTIN11 DERA PDK1 MOB3B PLA2G7 IFI44 COA1 DOCK7 KCNAB2 MCM3 GSAP PCNX2 KLF12 B4GALT1 GINS1 SETBP1 HNRNPLL ANK2 PKN2 RPS3 TBC1D5 IL4R CD63 FANCI ASXL1 PHF21A ARHGAP20 OLA1 MRE11 CANX REV3L POLA1 LPCAT2 MICOS10 PKM CYTH1 KPNB1 ITGB2 NUMB SERP1 TGFBI CEMIP2 SLC2A9 YBX3 FANCA NOD1 PRIMPOL DUT TACC3 GPHN PGK1 WDR76 ACAP2 PBX3 RPL19 ACADVL MCL1 BIN2 FCGBP SAT1 ASAH1 CENPF SH3RF3 SORL1 CDH23 CARD11 JADE1 CMTM7 SH2B3 TBC1D32 STAB1 SAMD4A BLM DOCK3 CSF1R NT5DC1 CEBPZ SKA2 SRGN TFEC USP37 KHDRBS2 NUCKS1 RTTN KHDRBS1 TPRG1 DIAPH3 DNAJC1 RPS2 SPINDOC XYLB HSDL2 TOPBP1 RPL37A NCOA3 RFX2 ITGA9 KIAA1328 UBAP2 ALG8 CD163L1 IFI44L UTRN AOAH MEGF9 CHSY1 TENT4A RPL6 TRAK2 C1QA MVB12B IGF2R PADI2 HSPB1 RNF144B ATG7 ATP2B1 USP9X MKI67 NSMCE2 EIF2S3 SLC25A37 JDP2 RNASE1 PDE8A RPL26 ADAM9 LPAR6 BRCA1 MAST2 SENP5 BLNK ERGIC1 HLCS CPM ARHGAP10 ACYP1 NCAPH POLD1 NUP58 EXOC6B FAM133B ZNF66 IKZF1 IGSF21 RNF13 YWHAQ PPP6R2 LYVE1 UBA2 RPL10A NFATC2IP UBXN2B TLR2 KCNK13 NUP42 EEF1B2 LARP1 SAP130 PIK3CD RSRC1 AP2A2 APOLD1 ILF3 SORT1 MS4A7 ELAVL1 RPL34 PPM1L CHAF1A IL6ST XRCC5 EIF2AK2 PTBP1 MCM6 RPL32 PDK3 TENT2 ANKRD11 NAP1L1 CENPE MYO1E CALM1 DENND1B RASA2 ANKRD26 UBAC1 TSPAN5 ATP6V1A S100Z CGAS RPN1 TPT1 DTL SSBP3 LCLAT1 COX20 PPARG NOL8 LRRK1 RACGAP1 ATG16L2 RPS6KC1 ZNF718 PARVG TUBGCP3 RAD18 STMN1 C2CD3 RPS18 ZFAND3 SRGAP2 GPNMB ATR HK2 CRYL1 HSD17B4 RHBDF2 NAV3 CACNA1D PILRA SLC49A4 SLC36A1 SUMF1 DENND3 EIF5B MCM10 NEDD4L ST3GAL1 ZNF43 CPVL RPS16 BTG2 ARHGEF10L NPM1 PRIM1 PKP4 DICER1 KHSRP RNF150 OXNAD1 RPL27 LTA4H PYGL C5AR1 HMGB1 TRIM24 CHCHD3 ARID5B NAV2 ECT2 SLC45A4 TRA2B ETS2 ATP6V1C1 SH3PXD2A FCGR3A GDAP1 FBXL5 IRS2 CDK5RAP2 NPC2 FGGY CD200R1 TBXAS1 PFKFB3 UBE2N TPCN1 RPS13 FPR3 VKORC1L1 BAZ1A SOD2 BIRC6 MYO1F MYO9A ROCK2 RPL17 METTL17 XRCC4 PPM1D HIVEP3 RAPGEF1 GAS7 CERS6 AIF1 TAF2 P2RY12 KIF20B PCSK5 FMN1 HLTF SPCS3 TANC2 SLBP GOLGA4 LRRFIP1 TRMT11 SDK1 PTPRC TRIM14 E2F3 CCDC91 CREG1 NCK2 HLA-A SLX4IP FCER1G HSP90B1 SCLT1 WDFY4 CTDSPL2 DPY19L3 EXOC4 KLHL24 AHI1 PRKDC RPLP0 FRMD4B MRPS27 PAPOLG TSPAN14 TMA7 RASSF1 SLC20A1 TOMM7 DTNA MITF RFC4 CFDP1 TMBIM6 ARHGAP26 CD37 TENT4B ZNF90 RBL1 FANCB HNMT SETDB2 TFDP2 SSR1 DEPTOR IL15 ATP13A3 SUSD1 AKR1B1 TANC1 MCU KIF4A ASPH C5orf24 RNMT RTN1 ZNF680 CHST15 MCMBP TSC22D1 DCK WWP1 ASB3 DDX3X ANP32B FCHSD2 ELL APPL2 EIF1 ABI2 DEK R3HDM1 PDIA3 RUNX1 PPP1CB CREM PABPN1 SLC2A13 RAD54B CAMTA1 RHEB ARHGAP22 FAM111B PHACTR2 TFDP1 MAT2A NDUFAF2 CAMK2D USP31 MAP3K13 IQSEC1 SLCO2B1 SRSF7 RBM17 UHRF1 KLHL22 HP1BP3 SH3BGRL3 CDYL PIGK ANTXR2 TLN2 MALT1 NFAT5 AFDN CCNY PHACTR4 TBC1D31 ARHGAP18 KCTD12 SHQ1 WDR36 CELF1 CD14 IVNS1ABP FAM76B SIGLEC1 HMGB2 CLSPN SMYD3 CEP120 VPS35 APMAP HSP90AB1 PNN CENPI SYTL3 ACTG1 RAB21 CCDC149 GEN1 RPL3 INTS7 PEAK1 RPL7A AP1S2 PARP12 CIT DCUN1D2 TMEM161B HNRNPF SIPA1L2 DNAJB1 HAT1 DMXL2 PSAP CEP44 ASAP1 DRC8 ELF2 RAD21 BCOR ZMYND8 MS4A6A PCNT SLC2A5 PABPC1 S100PBP RIC8B GRN PDE3B ASPM RUNX2 ESR1 POLE PIP5K1B FUS PPP1R12B NDC80 WNT2B RPTOR POLQ RPL23A SCAPER HS3ST4 TREM2 LHFPL2 TPST1 MAPK8 SPNS2 RNF169 PRAM1 RNLS ZNF519 TDRD10 MCM5 RASSF8 PLAA VMP1 ARHGAP25 RPL22 UBXN2A CNTLN GAPDH HLA-DRA KLF6 EPS15 DLG1 RPS29 HNRNPA2B1 CLK1 CPAP PRKCB LRRK2 MAP3K2 GCLC NETO2 GSPT1 EIF2AK1 CTDSPL HLA-DPA1 PAK1 SH3KBP1 CHD7 F13A1 FKTN AFF1 RPS25 AP1M1 RAB27A SESN1 PCBD2 SH3RF1 MS4A4E ZFP36L1 VAV3 C21orf58 EFR3A CLEC5A PPARD PNISR RPL24 NEXMIF CSGALNACT2 C1QC ABCC5 MAF CHST11 CEP83 RPS3A PTPRM ACTB KIF13A SRGAP3 RPL5 ABL2 PDCD4 PHLPP1 NSD3 RPS15 RBM3 PLEKHA5 SLC1A4 HSPD1 ARHGEF12 PRIM2 PTMA PHTF1 KCNIP1 JAK2 RPL36 SFI1 LARGE1 PPP5C MS4A4A SGMS1 LGMN CPSF3 MED12L RASSF5 LITAF VPS26A ZBTB25 OXCT1 HACE1 BASP1 IFI16 SMAD6 PHTF2 SHLD2 C1QB GPD2 KIF11 BUB3 TPST2 MSR1 SMAP2 HPRT1 SGO2 RIF1 ULK4 PRKCE HS2ST1 CEP128 SON BST2 TUBA1B TFRC LILRB5 ZBTB16 CPLANE1 RPL30 ABHD2 BABAM2 SMC6 RPL35A STXBP5 ETV6 CCDC171 GLUL ZNF618 NDC1 DPYD TMEM135 LIG1 ARL6IP6 CADM1 SELENOP UQCRB KIAA0586 ANKH TMSB10 G2E3 SERF2 B3GLCT ZNF800 EDA CLTC GALNTL6 ARPC3 ODF2L RELL1 TMSB4X SYNDIG1 CHTF18 FNDC3A ITPR2 TNFRSF1B SND1 IDH2 TPGS2 RPL10 WBP1L ACSL3 LILRB3 CUEDC1 HELZ DIP2C ATP2A2 ENOX2 NEDD1 RNF24 RPS23 HNRNPUL1 IL10RA RNASET2 WAC PIM1 AGAP1 PPIA DAAM1 OSTF1 PARVB C12orf75 AKAP10 RBBP8 TMIGD3 MGAT1 RPS21 STIL ATP6V0A1 EAF2 RPL31 SPP1 DMXL1 FANCM TXNIP ERO1A RPS6KA3 ATM HELLS PLEKHA1 CCDC15 CTNNB1 INVS PLXNC1 NHSL1 WLS PFN1 RALGPS2 KIF5B C3 SBF2 PPP1R12A RPL12 NCEH1 APBB1IP PDSS1 BARD1 CTSZ DPY19L1 IL12RB2 PDS5B SMS IDH1 ELL2 ATP5F1E RALY GPBP1 HLA-B AHNAK AFG2A SRSF10 SRGAP2B LNPK GMPS NASP NLK ADGRG6 BRIP1 ARPP19 YWHAZ SOS2 PAPSS2 ZNF532 P3H2 PID1 DDX11 DSN1 APP INTS8 ZNF292 BTG1 STK17B ABCD3 THEMIS2 USP12 CLCC1 SEPTIN7 RGL1 CENPP SRRM2 RLF SLC18B1 RNF130 ST3GAL5 MERTK SH3BP5 PARP1 UGGT2 ITGB1 RPL13 MEF2C CALM2 TTK HMGN1 CKAP5 MCF2L2 B4GALT5 EEF1A1 RABEP1 FAM222B DOCK10 DIAPH2 CHD1 TPR SLA TOP6BL TBC1D4 LMBR1 ARFGAP3 CD81 ATAD2 ZNF736 TTN RDX TOP1 DIP2B GSTCD ARHGAP5 PRKACB CENPC CEP78 GRID2 STRN3 RAB1A ESYT2 SLC7A1 KDM3A ZRANB3 HSP90AA1 FIRRM PLAC8 SCARB2 CACNA1A LPCAT3 MKNK1 RPS9 WIPF3 HAMP BICD1 CEP192 INSIG2 RPS6KA2 MAP3K20 RAB31 KLHL6 DAPK1 RPL18 PRKCA HEATR5B HSPH1 GOLIM4 MLH1 PTK2B ZBTB20 PGP CST3 SUCLA2 RESF1 KSR1 AHCYL2 BUB1B CBLB RHOBTB1 RAPH1 CHSY3 ZNF83 GPR137C POLE2 NOTCH2 MBNL2 RPL8 SASS6 GTF3A RPL7 NRP1 CR1 ATP1B3 MRTFB SNX10 NCAPD2 CTCF TBC1D8 IKBKB TNFAIP8 CEBPD TDP1 CCP110 TOP2A GPR183 LBR ENO1 AGTPBP1 ZHX2 CMSS1 TBC1D14 LIN52 RBPJ HADH SUPT16H PBRM1 S100A11 DGCR8 MAP3K8 TAF1B GNA13 FARP1 RNGTT SUCO ARL8B IPO9 UGCG FMNL3 SMC5 EPB41L2 DNMT1 FAM110B SESTD1 KDM4B ZNF367 SEC61A1 LIMD1 HIF1A RPA1 MARCKS CDC27 CMPK1 MSI2 CFL1 ZC3H12C TTC3 TET3 SUGP2 ZEB2 JAZF1 ST6GAL1 UBC SPATS2 FANCC EEF2 PRDM1 FADS1 LAMP1 RFC3 EPB41L3 RASGEF1B EZH2 RPL11 CCDC66 PCBP1 ZNRF1 EYA2 PTPRG GAK FKBP5 FRMD4A GK SLC1A5 TBC1D22A SLC7A5 RPS14 DHRS3 RCOR1 TSHZ3 NCAPD3 ATP5MC2 NRROS PLSCR1 RPL13A CIP2A MYO5A RMI1 C5 FNIP2 CEP295 RPS19 RPS8 AUTS2 ATP5ME CHPT1 QTMAN GNG7 FANCD2 PTGES3 TMCC1 TUBB ABHD3 FOCAD UST PIK3R4 CDKN1A NCAPG2 WRN TPM3 SLC11A1 COG4 GMNN LRPPRC MAPK14 TNFAIP2 CTSB NUP205 ORC6 PRR14L KMT5A CNOT10 KCNMA1 RALGAPA2 KANSL3 ARL15 LIN54 YEATS2 RAD51B SERBP1 KCNQ3 STARD13 DNAJB6 MAP3K4 CPEB3 PAXIP1 CBX5 EXOC6 CHN2 RPS24 PAM LARP4B POU2F2 CCDC88A PELI1 FGF13 FTL SNX6 TIMELESS NRP2 ANKRD12 RNF168 DCUN1D4 BRI3BP NCOA7 GYPC NFKB1 ELP4 UBA52 OSBPL6 GNG2 TPP1 HIVEP2 FAM149A STK32B MAN2A1 DENND5A WDHD1 UPF3A TYROBP EED EIF2AK3 REL FAM13A HSPA1A DUSP1 CENPK AK3 RPL23 NACA FAM111A CYB5B RPL14 SIPA1L1 CLIP2 SERINC5 GALNT11 SF3B3 DNA2 STAG1 NPL PTPN2 RPS20 BCAT1 MGME1 SHTN1 SARAF SFMBT2 RPL15 P4HB DRAM1 SMC2 PLD3 ZNF217 MSH2 ARHGDIB BNC2 CISD2 EIF4EBP2 FCGR2A LY96 MRC2 MICU1 CEP57L1 NDUFAF6 PMP22 BNIP3L LAPTM5 TMPO RPL38 PPP3CA MB21D2 YBX1 ZNF714 SLC16A10 FBXO7 FAM177B KYNU ZNF804A GXYLT1 ATXN1 FAF1 TRPS1 ZMIZ1 TTF2 IMMT TEX2 SLFN13 CPED1 ZNF611 BIN1 LRP1 ENSA SPATA6 IL1RAP PIK3IP1 PARD3B MAGI3 ADAM28 BPTF ICA1 GART MMS22L SPIRE1 CHEK1 JARID2 PRP4K CALR FBXO34 EZR NCAPG NUP155 DHTKD1 ZHX3 FOXO3 RACK1 NUP210 SPIDR CLASP2 CD163 NOP58 RABGAP1 CASP8AP2 CCND3 LIN9 RAB20 RANBP2 TBCD PXK IQGAP1 QKI SLF1 ZNF117 GRB2 SNX8 SPART UGGT1 OXR1 TTI1 RPL29 BAZ1B UACA JAK1 ATP2B4 DDX5 ABI1 SLC4A7 HTT AGFG1 CENPU SREK1 FDPS NLRP1 RPL37 AFF4 SRSF4 AAK1 RPL41 DOCK1 MPHOSPH9 VPS8 KIF22 MELK HRH1 MAZ NSA2 SDCBP RASGEF1C EPS8 NFE2L2 STIM1 B3GNT5 SPN DCAF1 SPATS2L PRKAG2 RPL27A FYB1 ITSN1 ATRN SLC16A3 FNDC3B DHX15 TTC39C WDFY3 B2M DDIT4 LDAH PSD3 RPLP1 XPO7 RBBP7 DSCAM DGKH ATP8B4 MCTP1 OSBPL8 NUP43 PLXND1 PARPBP HNRNPAB LCORL SET USP22 CDC7 GBE1 ZDHHC13 ZC3H13 PPP1CC GAS2L3 PSIP1 RREB1 ZFP36 SEC14L1 LETMD1 ARHGEF7 TMEM163 TTLL5 CDC45 RGS1 CCDC14 SLC71A2 TASP1 DIAPH1 HERC1 BRCA2 ANKRD44 RPS11 PIEZO1 ADAP2 PDK4 FNBP1 HNRNPA1 PIK3R5 HSPA1B RPS6 TRPM7 BCL6 ATRX MACF1 KNL1 ATAD5 SCFD2 LRP8 ZNF107 TNPO1 MS4A14 DAZAP1 ACSL1 ALPK1 NCOA1 RAB28 SMC1A RFWD3 IER3 SFXN5 SHCBP1 RAD51AP1 TECR VPS13A IMMP1L TCERG1 NUP107 RPSA MORF4L2 RYR1 ELOVL6 HNRNPU NUP54 IL7 ERC2 WWOX RANBP10 HAUS6 WSB1 NUDC STAMBPL1 C3orf70 CENPQ ITGB3BP EMB NLN FOS ZNF438 CLOCK MAP4K3 ZNF331 SRSF2 PITPNC1 TIAM1 MRC1 IPO8 HSPA9 CYP27A1 TPM4 RPLP2 MDN1 RPL9 CTPS1 ARAP2 POT1 RNF149 TEC DUSP10 TSLIG1 RB1 SIK3 GALM TMEM144 DNAJB11 RPL21 HACD3 TBL1X PDE7A TPP2 COX7C DHFR MAFB PPP1R15A TRIM37 RPS7 CERT1 TMEM156 APOE IPO7 AKAP13 SRPK2 ANKRD36 RPL18A ATL3 NEMP1 NR3C2 SENP1 KIF1B SLFN11 USP53 EPSTI1 PICALM IPO5 KPNA3 LPP MFSD1 SEPTIN9 FTO CCDC138 ADNP RPL4 SREBF2 CCNL1 FUT8 THRB RBMS1 FCGRT ZFYVE16 RFC1 VRK1 FAM20A RPS28 NUP85 WDR45B FCHO2 RNPS1 UBE2D2 AHDC1 RASGRP3 WDPCP HERPUD1 SERPINB9 ANKRD10 CEP57 NNT PARP14 SAE1 SRSF3 SLF2 DENND4C SMC3 DOCK5 LIPA SFXN1 SUDS3 HIP1 SEC62 DDB2 DAB2 STAT3 EEA1 PHIP PTBP2 MSANTD2 CTSD DBF4 BOD1L1 PDGFB RRM1 IGF1R MROH1 USP14 SNX9 NFIA AFG3L2 NAMPT SIK2 RPS12 PDLIM5 CPNE8 ZBTB1 FOXP2 SMG1 FTH1 RPL35 ZCCHC2 ALCAM SNX24 RPL39 DSE RAB8B HLA-DPB1 RGS16 CD74 SGK1 RNASEK ZNF652 LMNB1 ATP1B1 RBM47 UNC13B VSIG4 RTN3 CEBPB CSNK1D KBTBD12 ANKRD36C ANO6 CEP152 HMGN2 JUNB MGAT5 ANLN MYO1D IQGAP2 PGCKA1 SMCHD1 ZGRF1 OAZ1 ANKRD36B NOP56 PDE4B TERF2IP RANBP9 OXSR1 ACER3 OPHN1 REV1 APOC1 SYCP2 SH3PXD2B ALMS1 PDGFC RPS27A MCF2L TENM4 TTYH3 ST6GALNAC3 PDZD8 HEG1 RNF34 PALD1 EML4 FANCL RPL28 PCSK7 SIMC1 ARHGAP12 DOCK8 VWA8 RPS27 RBBP4 SRPK1 SLC25A40 SLC9A9 P4HA1 SLC2A3 SUZ12 KHDRBS3 ABCA1 KLF7 GPR155 MCUB PSMD14 COLEC12 DENND1A SETX CABLES1 CNTRL ARPC1B RIMKLB ABCB10 COPB1 GNAS TBL1XR1 RHOQ MYL6 CCDC18 HMOX1 HNRNPH1 NUP88 XPO1 MAGI1 MIS18BP1 LY86 DLEU7 RPL36A FAU EEF1D RPS15A PLTP XRCC2 CD83 SCN9A ZNF710 CPQ ELOVL5 COTL1 AMOTL1 VPS45 RPS4X TMEM41B OLR1 NAA16 SLC5A3 LRBA KNTC1 HERC4
